Paper: PMC4276788
Gene lists read by software from the paper's tables and supplementary files (Rummagene). Names were converted to human gene symbols, whatever the organism studied; row order is not kept.

Column: aging-06-944.nxml--Nearest_locus_or_loci; aging-06-944.pdf-5-Nearest_locus_or_loci
Caption: As shown in Table **3**  Selected loci associated with longevityFOXO3SOX11FLJ46010ASCC1; SPOCK2PLCB3IGFBP-3CDKN2B; CDKN2AMSL3L2; HJURPPAQR3; NAA11SULT1C3FOXO1EIF4E3C5orf56ATM; NPATNAV2TRIM2
Genes (9): EIF4E3, FOXO1, FOXO3, IGFBP3, NAV2, PLCB3, SOX11, SULT1C3, TRIM2
